Paper: PMC6454630
Gene lists read by software from the paper's tables and supplementary files (Rummagene). Names were converted to human gene symbols, whatever the organism studied; row order is not kept.

Column: 12859_2019_2777_MOESM2_ESM.xlsx-Table_S9-Unnamed_4; 12859_2019_2777_MOESM2_ESM.xlsx-Table_S10-Unnamed_4
Caption: the proposed ranking method by reanalyzing, using informME, previously available WGBS data (Additional file **2**)  Supplementary tables. This file contains supplementary tables summarizing our results. (XLSX 17,856 kb)
Genes (1133): A4GALT, ABCC8, ABHD15, ABO, ABTB3, ACADL, ACE, ACHE, ACP7, ACSF2, ACSL6, ACSS1, ACTA1, ACTG1, ADAMTS20, ADAMTS5, ADAMTS8, ADAP2, ADCY1, ADCY5, ADCY8, ADCYAP1, ADCYAP1R1, ADGRA1, ADGRA2, ADGRB1, ADGRB2, ADM, ADRA1A, ADRB1, ADRB3, AFAP1L2, AGAP2, AGPAT2, AHNAK, AHRR, AJAP1, AJM1, ALDH1A2, ALDH1A3, ALKAL2, ALOX12B, ALOX15, ALPG, ALX3, ALX4, AMER2, AMN, AMPD3, ANK3, ANKRD30BL, ANKRD33B, ANKRD34A, ANKRD63, ANO1, AP1M2, APCDD1L, AQP5, ARAP3, ARHGAP9, ARHGEF1, ARHGEF4, ARID1B, ARID5A, ARL5C, ARRDC2, ASB18, ASCL2, ASIC4, ASPNAT, ATF3, ATG5, ATOH1, ATOH8, ATP2B2, ATP2C2, ATP8B1, ATXN10, AVPR1A, AZIN2, B3GNT6, B4GALNT1, B4GALNT2, BAGE3, BAIAP3, BARHL2, BARX2, BATF3, BCL11B, BCL3, BDNF, BEAN1, BEND4, BHLHA9, BHLHE23, BHLHE40, BHLHE41, BMI1, BMP3, BMP6, BMP8B, BMS1, BNC1, BSPRY, BSX, BTF3, BTNL9, BUD13, C11orf87, C11orf96, C19orf25, C1QL1, C1QL2, C1QL3, C20orf204, C2CD4A, C2CD4B, C2CD4D, C3orf80, CA7, CABLES1, CACNA1B, CACNA1C, CACNA1G, CACNA2D3, CACNB4, CACNG4, CALCOCO1, CALCR, CALN1, CALY, CAMK1D, CAMK2B, CAMTA1, CASR, CASZ1, CAVIN1, CBFA2T3, CBLN1, CBLN4, CBR3, CBX4, CBX8, CCBE1, CCDC174, CCDC200, CCDC32, CCDC61, CCDC85C, CCNI2, CCNO, CD1D, CD38, CD44, CD6, CD70, CD8A, CD9, CDC27, CDCP1, CDH1, CDH13, CDH22, CDK5R2, CDX2, CEBPA, CELF4, CEMIP, CENPC, CEP170B, CES4A, CFAP65, CGB8, CGREF1, CH25H, CHD5, CHRD, CHRDL2, CHRM1, CHRM2, CHRM3, CHRM4, CHRNA3, CHST15, CHST8, CIDEA, CIMAP1B, CIRSR, CLDN5, CLDN7, CLDN9, CLEC2L, CLIC6, CLIP4, CLSTN2, CLUH, CNGA3, CNPY1, CNR1, COCH, COL12A1, COL24A1, COL5A3, COL9A2, COLEC12, CORO6, COXFA4L2, CPEB1, CPEB3, CPLX1, CPM, CPNE5, CPNE7, CRACDL, CRACR2B, CRAMP1, CRHBP, CRHR2, CRIP2, CRKL, CRLF1, CRYBA2, CRYBG1, CSMD1, CSMD3, CUX1, CWH43, CXCL12, CXCL14, CYP1B1, CYP24A1, CYP26A1, CYP26B1, CYP26C1, CYP27B1, DBX1, DCAKD, DCHS2, DDN, DEFB115, DEGS2, DGKG, DGKQ, DHH, DIO3, DKK2, DLGAP3, DLL3, DLL4, DLX1, DLX2, DLX3, DLX4, DLX5, DMBX1, DMRT1, DMRT2, DMRT3, DMRTA2, DMTN, DNAJC22, DOCK10, DOK6, DPF3, DPP10, DPP6, DRD1, DSCAML1, DUOX2, DUOXA1, DUSP2, DUSP5, DYSF, EBF1, EBF2, EBF4, ECE2, ECEL1, ECHDC2, EDEM2, EDN2, EEF1A2, EFNA3, EGR2, EGR3, EGR4, EHBP1L1, EIF4E3, EIPR1, ELAPOR1, ELAVL2, ELFN1, ELFN2, ELMOD1, ELOVL7, EMX1, EMX2, EN1, ENPP7, EOMES, EPAS1, EPB41L4A, EPB41L4B, EPCAM, EPHA5, EPHB3, EPN3, EPO, EPS8L1, EPS8L2, ERBB4, ERG, ERICH1, ESAM, ESPN, ESRP2, ESRRG, ESYT3, ETV7, EVA1C, EYA1, F12, F2RL1, FADS6, FAM110A, FAM135B, FAM163A, FAM184B, FAM237A, FAM43A, FAM43B, FAM78A, FAM89A, FBP1, FBXL16, FBXL8, FBXO28, FEZF2, FGF17, FGF18, FGF3, FGF5, FGF9, FGFR3, FGFRL1, FIBCD1, FLI1, FLT1, FLT4, FNDC10, FOSL1, FOXA1, FOXB1, FOXB2, FOXC1, FOXD3, FOXD4, FOXE1, FOXF1, FOXF2, FOXH1, FOXJ1, FOXL1, FOXL2, FOXL2NB, FOXP4, FOXQ1, FRAT1, FREM3, FSTL4, FZD10, GABBR2, GABRA4, GABRB3, GAD1, GAD2, GADD45B, GAL, GALNT10, GALNT13, GALNT17, GALNT3, GALR1, GALR2, GALR3, GATA2, GATA5, GATA6, GBX1, GBX2, GCAT, GCHFR, GDF6, GFI1, GHSR, GJB6, GLB1L3, GLIS1, GMPPA, GMPR, GNAL, GNMT, GOSR2, GPR150, GPR158, GPR6, GPR88, GREM1, GRHL2, GRID1, GRIK2, GRIK3, GRIN2D, GRIN3B, GRM7, GRM8, GRP, GSC, GSE1, GUCY2D, HAND1, HAND2, HAPLN2, HAS1, HCN4, HCRTR1, HELT, HES3, HES7, HEY2, HHEX, HIC1, HLX, HMX2, HPCAL4, HR, HRK, HS3ST1, HS3ST6, HSD11B2, HTR1B, HTR6, ICAM1, ICAM4, ICAM5, ICOSLG, IDUA, IFFO2, IFNL2, IGDCC4, IGFBP6, IGIP, IGSF21, IGSF9B, IKZF1, IL15RA, IL17RA, INHBB, INPP5A, INSM1, INSM2, IRF2BPL, IRF4, IRF5, IRX1, IRX2, IRX3, IRX4, IRX6, ISL2, ISLR2, ISM1, ISM2, ITGB3, ITPKA, ITPR3, JADE2, JAG2, JPH4, KANK3, KANK4, KCNA1, KCNA2, KCNAB1, KCNC3, KCNC4, KCNG1, KCNG3, KCNH3, KCNJ12, KCNJ5, KCNK17, KCNK6, KCNMA1, KCNN1, KCNN4, KCNS2, KCP, KCTD1, KDF1, KIAA1217, KIF26A, KIF26B, KISS1R, KIZ, KL, KLF1, KLF13, KLF14, KLF16, KLF4, KLF9, KLHL14, KLHL35, KLHL36, KLRG2, KREMEN1, L3MBTL4, LAMA3, LAMC3, LAYN, LBX1, LBX2, LEPR, LGALS3, LHX1, LHX4, LHX5, LHX8, LHX9, LIMS2, LINGO3, LMF1, LMNTD2, LMX1A, LMX1B, LOX, LRAT, LRFN1, LRFN5, LRRC26, LRRC38, LRRC56, LRRC7, LRRK1, LRRK2, LRRN4, LRRTM1, LTBP2, LTBP3, LTBP4, LY75, MACROD1, MAFA, MAFB, MAL, MAP3K5, MAPT, MARVELD3, MATK, MBP, MCAM, MCIDAS, MCOLN2, MCOLN3, MCRIP2, MDGA1, MED13L, MEIOC, MEIS1, MEIS2, MEOX2, MESP1, MFSD2A, MFSD6, MGARP, MGLL, MICAL2, MICAL3, MINAR1, MISP3, MKX, MLNR, MLPH, MLXIP, MLXIPL, MMP17, MMP25, MNX1, MOB2, MOCOS, MOGAT3, MRM1, MSC, MSX1, MSX2, MT1A, MT1M, MT2A, MTAP, MTNR1B, MUC12, MYB, MYO3A, MYO5B, MYOD1, MYOZ3, MYPOP, NAT16, NAV1, NAV2, NBEA, NBPF1, NCR2, NCR3LG1, NDRG4, NECAB1, NEFH, NELL1, NETO1, NEUROD1, NEUROD6, NEUROG1, NEUROG2, NEUROG3, NFAM1, NFATC1, NFE2L3, NFIA, NFIB, NFIC, NFIX, NGB, NGEF, NGFR, NHLH2, NIBAN1, NIPAL1, NKPD1, NKX1-2, NKX2-1, NKX2-2, NKX2-3, NKX2-5, NKX2-6, NKX2-8, NKX6-1, NODAL, NOL4L, NOS1, NOTO, NOTUM, NOXO1, NPAS1, NPAS2, NPAS4, NPB, NPBWR1, NPFFR1, NPM2, NPNT, NPPC, NPR1, NPR3, NPTX1, NPY, NR2E1, NR2F1, NR2F2, NR3C1, NR3C2, NR4A2, NR4A3, NRG2, NRIP3, NRN1, NRP2, NRXN2, NT5E, NTN1, NTNG2, NTRK1, NTRK2, NTSR1, NWD2, NXPH4, OCA2, ODAD3, OLIG1, OLIG3, ONECUT1, ONECUT2, ONECUT3, OPA3, OPLAH, OR1F1, OR4C46, OSBP2, OSR1, OSR2, OSTM1, OTOP1, OTOP2, OTP, OTX1, OVOL1, OVOL2, OXTR, PADI2, PAPPA, PAQR5, PARP12, PAX2, PAX5, PAX7, PAX9, PCDH10, PCDH8, PCDHA9, PCSK9, PDE10A, PDE1C, PDE2A, PDE4A, PDE4D, PDE4DIP, PDE8B, PDGFB, PDGFRA, PDK4, PDLIM2, PDZD2, PDZRN4, PFKFB3, PGBD5, PGR, PHACTR1, PHLDA2, PHLDB1, PHOSPHO1, PHOX2A, PHOX2B, PIEZO2, PIGG, PIGZ, PITPNM3, PITX1, PITX2, PITX3, PLCG2, PLCXD3, PLD1, PLD4, PLEC, PLEKHA2, PLEKHN1, PLLP, PLPP2, PLXNA4, PLXND1, PNMA8B, POMC, POU3F2, POU3F3, POU4F1, POU4F3, PPARG, PPIAL4F, PPM1J, PPM1N, PPP1R13L, PPP1R1B, PPP1R3G, PPP2R2C, PPP2R5C, PRCD, PRDM12, PRDM13, PRDM14, PRDM16, PRDM6, PRDM8, PREX1, PRKCA, PRKCB, PRKCH, PRKG1, PRKG2, PRMT8, PROB1, PROC, PRODH2, PROKR2, PROX1, PRR15, PRR18, PRR35, PRRX1, PSD2, PSMD14, PSPC1, PTF1A, PTGDR, PTGER2, PTGER3, PTGER4, PTH2, PTHLH, PTPN3, PTPRT, PTPRU, PTTG1IP, PYCARD, PYY, QRFPR, RAB11FIP4, RAB40B, RAMP1, RAP1GAP2, RARA, RASD1, RASEF, RASGEF1A, RASGRF1, RASGRF2, RASGRP2, RASL10A, RASSF10, RBM38, RBP1, RBP7, RCN1, REG3G, RET, RETREG1, RFX2, RFX4, RGCC, RGL3, RGS6, RGS9BP, RHBG, RHOBTB3, RIN3, RIPK3, RIPK4, RIPPLY3, RNF17, RNF220, RNF39, RNPEPL1, ROBO3, ROCK1, RPH3A, RSPO1, RSPO2, RSPO3, RTBDN, RTN4RL1, RTN4RL2, RUNX1T1, RUNX2, RUNX3, S100A10, SALL3, SAMD11, SAMD5, SATB2, SCAPER, SCARF2, SCIN, SCN5A, SCNN1B, SCP2, SCRT1, SCTR, SECTM1, SEMA3B, SEPHS1, SEPTIN9, SEZ6, SFMBT2, SFRP5, SFXN3, SGCD, SGPP2, SH3BP2, SH3GL2, SH3RF3, SHANK1, SHB, SHFL, SHH, SHISAL1, SHISAL2A, SIDT1, SIGIRR, SIM1, SIM2, SIX1, SIX2, SIX6, SKOR1, SKOR2, SLC10A4, SLC11A1, SLC12A5, SLC15A1, SLC16A11, SLC16A3, SLC17A9, SLC18A3, SLC22A23, SLC22A31, SLC24A4, SLC25A1, SLC26A4, SLC30A3, SLC32A1, SLC35D3, SLC43A1, SLC4A11, SLC4A8, SLC5A2, SLC6A17, SLC6A20, SLC6A3, SLC6A4, SLC8A2, SLC8A3, SLC9A3, SLFN11, SLFN13, SLIT1, SLIT2, SLITRK5, SMAD6, SMAD7, SMARCA2, SMIM43, SMOC2, SNAPC1, SNCB, SNORC, SNTG2, SOCS2, SORBS3, SORCS3, SOWAHB, SOWAHC, SOX1, SOX10, SOX14, SOX17, SOX18, SOX21, SOX6, SOX7, SOX9, SP5, SPACA6, SPAG6, SPATC1, SPECC1L, SPEF1, SPHKAP, SPINT1, SPMIP8, SPOCK1, SPOCK2, SPON2, SPTBN4, SRCIN1, SRD5A2, SRRM3, SSTR1, ST14, ST3GAL1, ST6GALNAC2, ST8SIA1, ST8SIA5, STAC2, STK3, STMN3, STUM, SULF2, SV2C, SYK, SYNDIG1, SYNGR3, SYNM, SYNPR, SYPL2, SYT12, SYT15, SYT2, SYT6, TAC1, TACR1, TACSTD2, TAFA2, TAL1, TAOK3, TAP1, TBC1D1, TBCA, TBX1, TBX15, TBX18, TBX20, TBX3, TBX4, TC2N, TCF21, TCF24, TCHH, TENM4, TENT5A, TFAP2A, TFAP2B, TFAP2C, TGFA, TGFB1, TGFB1I1, TGFBR3L, THBD, THSD7B, TIFAB, TJP1, TLCD2, TLE2, TLL1, TLR2, TM6SF1, TMEM102, TMEM132C, TMEM132E, TMEM183A, TMEM200B, TMEM229B, TMEM233, TMEM250, TMEM26, TMEM33, TMEM38A, TMEM54, TMEM59L, TMEM74B, TMOD1, TMPRSS2, TNFRSF11A, TNFRSF13C, TNFSF9, TNK1, TNRC18, TOPBP1, TOX2, TPBGL, TPH1, TPTE, TRABD2A, TRABD2B, TRADD, TRH, TRHDE, TRIM36, TRIM47, TRIM67, TRIM7, TRIM72, TRIM9, TRPC3, TRPC6, TSHZ3, TSPAN9, TSPEAR, TSPO, TTC34, TUBA4B, TWIST1, TWIST2, UAP1L1, UBD, UCP1, ULBP1, ULBP2, UNC13A, UNCX, USP43, VAX2, VGF, VGLL2, VSTM2B, VSX1, WAPL, WDR86, WNT10A, WNT10B, WNT11, WNT16, WNT2, WNT2B, WNT3A, WNT4, WNT5A, WNT6, WNT7A, WNT7B, WNT8B, WT1, ZBED4, ZBTB42, ZBTB46, ZBTB7C, ZC3H12D, ZDHHC1, ZDHHC22, ZFHX3, ZFPM1, ZFYVE28, ZIC1, ZIC2, ZIC4, ZMYND15, ZNF273, ZNF276, ZNF467, ZNF469, ZNF503, ZNF536, ZNF703, ZNF716, ZNF92
